Paper: PMC12776213
Gene lists read by software from the paper's tables and supplementary files (Rummagene). Names were converted to human gene symbols, whatever the organism studied; row order is not kept.

Column: tcr-14-12-8347.nxml-Table_2-Gene
Genes (8): RSPO1, CYP4A11, HTR2C, UNC13C, HCAR1, BRINP1, TIMP4, CYP3A4
